Source: Rummagene, which extracts columns of genes from supplementary tables. Genes are given as human symbols even where the study used another organism, and not in the table's order.

Genes (16): ATRX BRCA1 CHEK1 DKC1 EME1 GAR1 HSP90AB1 KMT5C MND1 NHP2 NR2F2 RUVBL1 RUVBL2 SLX4 SP100 TERT
Column: fonc-09-01172.nxml--G1_LS-CRC
Caption: cancer types and another 24 (40%) in MSS and MSI s-CRC (Figure 6A) (see **Table 1**)  Top TMM genes in LS- and s-CRC according to different measuresaGeneHSP90AB1HSP90AA1DKC1RUVBL1RUVBL2CHEK1MND1FEN1BRCA1PMLTERTHSPA1ASUV39H1NR2F2SUV420H2ATRXPTGES3NAF1PARNEME1HNRNPA1RPA3

Genes (20): ATR ATRX BLM BRCA1 CHEK1 DKC1 FEN1 HSP90AB1 HSPA1A IPO7 KMT5C MND1 MRE11 NR2F2 RANBP2 RUVBL1 RUVBL2 SRRT SUV39H1 TERT
Column: fonc-09-01172.nxml--MSI_s-CRC

Genes (22): ATRX BRCA1 CHEK1 DKC1 EME1 FEN1 HNRNPA1 HSP90AA1 HSP90AB1 HSPA1A KMT5C MND1 NAF1 NR2F2 PARN PML PTGES3 RPA3 RUVBL1 RUVBL2 SUV39H1 TERT
Column: fonc-09-01172.nxml--Unnamed_6

Paper: PMC6848383
